Gene lists read by software from the paper's tables and supplementary files (Rummagene). Names were converted to human gene symbols, whatever the organism studied; row order is not kept.

Genes (19): GTPBP4, HIGD1A, MMP2, COPG1, TGDS, IRF1, TRIB2, NIPAL1, HSPA4, SESN2, CALM3, ADGRL4, GPRASP1, CRELD1, STAU2, DHRS7, SINHCAF, PECAM1, DACH1
Column: supp_jem.20130736_JEM_20130736_TableS2.xlsx-sig6nolsc_txt-Unnamed_293
Caption: Supplemental Material

Genes (16): GTSE1, SEMA4B, DAG1, CLIP1, IFITM3, FAM89A, HSPA5, CRIP1, PIM1, STK10, EMP1, COQ2, IRF9, CAMK1, DIABLO, H1-2
Column: supp_jem.20130736_JEM_20130736_TableS2.xlsx-sig6nolsc_txt-Unnamed_294
Caption: Supplemental Material

Genes (16): TNRC6A, FAM89B, H2BC14, COQ6, TMEM126B, DIAPH1, ITGA3, FZD1, DAP, TMPRSS3, CD86, H1-0, CAMK2B, ENG, CRX, FOXJ3
Column: supp_jem.20130736_JEM_20130736_TableS2.xlsx-sig6nolsc_txt-Unnamed_295
Caption: Supplemental Material

Genes (15): CORO1C, DIO2, NAP1L2, H2AX, CAMKK1, H2AC11, ENTPD1, CRYGD, TCF4, HYOU1, H3C10, ITGA6, TSLIG3A, DCT, CAMK2N1
Column: supp_jem.20130736_JEM_20130736_TableS2.xlsx-sig6nolsc_txt-Unnamed_296
Caption: Supplemental Material

Genes (17): CEP68, CCDC85B, DCTD, PRKCE, ICAM1, ENTPD5, TDRD7, CAMKK2, FARSA, ITGB1, NCAPD3, POGLUT2, H4C8, CORO2B, CASP3, KCNIP3, MTARC1
Column: supp_jem.20130736_JEM_20130736_TableS2.xlsx-sig6nolsc_txt-Unnamed_297
Caption: Supplemental Material

Genes (15): TEP1, MDH1, CAPN2, DCTN1, MCM3, CSNK1E, ICOSLG, RNF14, ITGB4, H3-4, HCFC1, SUCLG2, MYO1F, FARSB, INTS11
Column: supp_jem.20130736_JEM_20130736_TableS2.xlsx-sig6nolsc_txt-Unnamed_298
Caption: Supplemental Material

Genes (16): GNAZ, HK1, IDS, HMGN3, PAQR3, SAP30BP, SREK1IP1, NCOA6, PLP2, CAPNS2, FBXO10, ITGB5, CFD, DDAH2, CST2, CPT1A
Column: supp_jem.20130736_JEM_20130736_TableS2.xlsx-sig6nolsc_txt-Unnamed_299
Caption: Supplemental Material

Genes (14): DHPS, DDB1, CTAG1B, HK2, IER2, JAM2, PARM1, CAPZA1, CRAMP1, SH3YL1, MFGE8, FBXO17, EPC1, ETNK1
Column: supp_jem.20130736_JEM_20130736_TableS2.xlsx-sig6nolsc_txt-Unnamed_300
Caption: Supplemental Material

Genes (14): JRKL, NUFIP1, EYA2, LARP7, TMEM154, HLA-G, DDB2, DNMBP, CREB5, FBXO41, CASC3, IER3, EPHX1, CTF1
Column: supp_jem.20130736_JEM_20130736_TableS2.xlsx-sig6nolsc_txt-Unnamed_301
Caption: Supplemental Material

Genes (18): RRP15, MYD88, FBXW9, RRAD, FOXJ2, HMGA2, CASKIN1, ASAP1, CTNND2, TJP3, TPM1, FZD7, EID1, HELQ, EPS15L1, KCNN4, IER5, MYO5A
Column: supp_jem.20130736_JEM_20130736_TableS2.xlsx-sig6nolsc_txt-Unnamed_302
Caption: Supplemental Material

Genes (16): KCTD12, IFI27, LPIN1, ENC1, CTSZ, CASP7, CLPTM1L, SACK1A, DLG3, ASAP3, EPS8, HELLS, ARHGAP33, TK2, HMGCS1, FEM1A
Column: supp_jem.20130736_JEM_20130736_TableS2.xlsx-sig6nolsc_txt-Unnamed_303
Caption: Supplemental Material

Genes (20): KHDRBS3, JPT1, DDIT4, SYTL4, TASL, CSNK1D, P3H3, EPSTI1, IFI35, TMEM106B, FGFR3, CCNL1, PGAP6, BEX1, PPARGC1A, FLYWCH1, CBFA2T3, DLGAP4, CTSF, HIF1A
Column: supp_jem.20130736_JEM_20130736_TableS2.xlsx-sig6nolsc_txt-Unnamed_304
Caption: Supplemental Material

Genes (17): FJX1, HNRNPA2B1, IL7, SPIDR, IFI44, DMPK, SLC66A3, HINT3, CBFB, RBBP5, DDR1, GCH1, SESN3, CSNK1E, TNIP1, FMN2, MCTP2
Column: supp_jem.20130736_JEM_20130736_TableS2.xlsx-sig6nolsc_txt-Unnamed_305
Caption: Supplemental Material

Genes (19): GNB5, DDX19B, FMNL1, PPP1R15A, GADD45B, TNK1, TXK, IFIH1, ELL2, FKBP11, CSNK2A1, CYB5R3, HIPK2, CBX6, DNAJC1, ESCO1, IL9R, HNRNPAB, MACROH2A1
Column: supp_jem.20130736_JEM_20130736_TableS2.xlsx-sig6nolsc_txt-Unnamed_306
Caption: Supplemental Material

Genes (19): DEDD, CDC42SE2, IFIT1, ST3GAL5, CBX7, CST3, DNAJC3, CYLC2, NMT2, EFCAB14, XPC, FOSL2, IL2RG, HBEGF, FKBP4, HNRNPU, TUBB, H2AC6, ETNK1
Column: supp_jem.20130736_JEM_20130736_TableS2.xlsx-sig6nolsc_txt-Unnamed_307
Caption: Supplemental Material

Genes (18): RNGTT, ZNF302, SEC24B, FOXC1, SPATS2L, TRIM38, HOXB9, ETS2, DEPDC5, IFIT2, ARHGAP25, HHEX, CC2D1A, TRIOBP, FKBP7, TMEM131L, CYP11B2, H2AC17
Column: supp_jem.20130736_JEM_20130736_TableS2.xlsx-sig6nolsc_txt-Unnamed_308
Caption: Supplemental Material

Genes (17): HRAS, SLCO4C1, IL1B, SNRK, FOXD3, TRPV2, FLAD1, HADH, TIMP1, CYP19A1, MIA2, ETV1, DNM2, PIGP, DGCR2, IFIT3, CCDC14
Column: supp_jem.20130736_JEM_20130736_TableS2.xlsx-sig6nolsc_txt-Unnamed_309
Caption: Supplemental Material

Genes (16): CEP85, CTSL, CYP1A2, PRMT2, IFIT5, GET1, DNMT3A, CRLF2, DGCR6, CDK2, FOXP4, KDM6B, H4C2, ZFPM1, EVI5, MYCN
Column: supp_jem.20130736_JEM_20130736_TableS2.xlsx-sig6nolsc_txt-Unnamed_310
Caption: Supplemental Material

Genes (17): IFITM1, CYP2A6, FOXQ1, SIRPA, UBL3, BEX4, DHCR7, CTTN, SEMA4C, RERE, DOCK9, CCDC27, SELENOW, HSBP1, ANKRD36B, TRAK2, H4C6
Column: supp_jem.20130736_JEM_20130736_TableS2.xlsx-sig6nolsc_txt-Unnamed_311
Caption: Supplemental Material

Genes (16): EXTL2, WWC1, CCDC8, CYP2D6, H4C8, FOXR2, DHPS, ORAI1, CSTB, IFITM2, UGP2, DOLPP1, HSP90AA1, CELF1, ABCG2, TSEN2
Column: supp_jem.20130736_JEM_20130736_TableS2.xlsx-sig6nolsc_txt-Unnamed_312
Caption: Supplemental Material

Genes (16): SMARCA2, GNS, JAK1, KIF20A, CCND3, DRG2, H2BC21, TPH1, SLC12A2, HTATIP2, EXTL3, CXCL1, CYP4F8, DHRS2, FRAT1, IFITM3
Column: supp_jem.20130736_JEM_20130736_TableS2.xlsx-sig6nolsc_txt-Unnamed_313
Caption: Supplemental Material

Genes (16): VAMP1, CCNE1, EYA2, DSC2, CCN1, VIPR1, FRZB, CXCL2, HSD17B11, H4C14, IFRD1, ROBO4, ICMT, MDN1, MAGED2, KIF24
Column: supp_jem.20130736_JEM_20130736_TableS2.xlsx-sig6nolsc_txt-Unnamed_314
Caption: Supplemental Material

Genes (16): PLS3, RIPPLY3, H2AC25, ARHGAP24, DIAPH1, CXCL3, KIF3C, EZH1, VAMP4, FURIN, NUP37, RTP4, RRP1, CCNE2, PRKD2, IDI1
Column: supp_jem.20130736_JEM_20130736_TableS2.xlsx-sig6nolsc_txt-Unnamed_315
Caption: Supplemental Material

Genes (16): IFIT1, TASP1, EPS8, DAND5, HLA-DOA, IL10RB, SMPDL3A, VPS54, CCNF, CCDC85B, FUS, KIF5B, DSTN, CXCL5, TNFSF4, FBXL12
Column: supp_jem.20130736_JEM_20130736_TableS2.xlsx-sig6nolsc_txt-Unnamed_316
Caption: Supplemental Material

Genes (15): HLA-DRA, DTNA, IFIT2, CCPG1, WAS, FCGRT, TXLNG, KLF6, EVI2B, ETV3, FUT2, PAICS, HBB, IL13RA1, DAPK3
Column: supp_jem.20130736_JEM_20130736_TableS2.xlsx-sig6nolsc_txt-Unnamed_317
Caption: Supplemental Material

Genes (16): DUSP1, CD164, CPVL, PARM1, L1CAM, FUT6, MNX1, LPIN1, DAZAP2, CADM1, IL15RA, FCHSD1, PBDC1, SREBF2, WIPF1, SARAF
Column: supp_jem.20130736_JEM_20130736_TableS2.xlsx-sig6nolsc_txt-Unnamed_318
Caption: Supplemental Material

Genes (15): LAIR2, IFT57, WBP2, MYOF, DUSP10, IL4R, RELB, OXCT1, FXYD2, CXXC1, MCL1, CD58, INSIG2, DBH, HMG20B
Column: supp_jem.20130736_JEM_20130736_TableS2.xlsx-sig6nolsc_txt-Unnamed_319
Caption: Supplemental Material

Genes (14): WDFY2, CSF3R, DUSP22, IL6, CD7, FYB1, HMGB2, DBP, MPHOSPH9, FEZ2, LAMC1, CYC1, ARID5B, ISOC1
Column: supp_jem.20130736_JEM_20130736_TableS2.xlsx-sig6nolsc_txt-Unnamed_320
Caption: Supplemental Material

Genes (16): TLE2, GABARAPL1, ITM2B, DCC, FKBP3, DUSP3, CYCS, PNOC, REXO2, ARHGEF11, DMPK, HMGB3, IL6ST, WDR1, CD79B, LAMP1
Column: supp_jem.20130736_JEM_20130736_TableS2.xlsx-sig6nolsc_txt-Unnamed_321
Caption: Supplemental Material

Genes (17): JUN, GABRA3, FKBP7, LARP4B, DCDC2, DDHD2, WDR26, HMGCR, CLIP2, IGF2BP2, SLC36A1, TPTE2, CD83, DUSP6, MRPS6, IRF2, DNAJB1
Column: supp_jem.20130736_JEM_20130736_TableS2.xlsx-sig6nolsc_txt-Unnamed_322
Caption: Supplemental Material

Genes (16): LDHB, LPIN2, ECI1, HBP1, GABRA5, IDO1, HMMR, WFDC2, CYP20A1, HCLS1, FKBP9, DUSP7, JUND, DNAJB2, CDAN1, IL2RG
Column: supp_jem.20130736_JEM_20130736_TableS2.xlsx-sig6nolsc_txt-Unnamed_323
Caption: Supplemental Material

Genes (17): ATP2C1, OAS3, SLC12A7, KCNE3, CDC14A, DCN, CPOX, JPT1, E2F4, GABRB3, CD86, LDLRAP1, DNAJB6, INHBA, FLOT1, CYP27B1, XDH
Column: supp_jem.20130736_JEM_20130736_TableS2.xlsx-sig6nolsc_txt-Unnamed_324
Caption: Supplemental Material

Genes (17): DDR2, MBOAT7, ST6GALNAC2, GABRD, XRCC4, DRC9, DNAJB9, FLT3, HOXB6, DUT, CYP4F11, LPAR2, CDC14B, UTP14C, MYLIP, KCNK5, GLTP
Column: supp_jem.20130736_JEM_20130736_TableS2.xlsx-sig6nolsc_txt-Unnamed_325
Caption: Supplemental Material

Genes (17): LEPR, CCNB1IP1, KCTD1, DDX3Y, GAGE1, MAPK10, FMO5, YPEL5, DAB2, EEF1G, IRF1, CD96, PDLIM2, HP1BP3, DNAJC4, CDC25A, CST7
Column: supp_jem.20130736_JEM_20130736_TableS2.xlsx-sig6nolsc_txt-Unnamed_326
Caption: Supplemental Material

Genes (17): DDX49, MORC3, GALNT6, ETV3, P3H2, SPATS2L, PLEKHA5, SMCHD1, EFHD2, IRF7, ITGAM, FOXJ3, PIM1, DAD1, KCTD9, CDK11A, HPS4
Column: supp_jem.20130736_JEM_20130736_TableS2.xlsx-sig6nolsc_txt-Unnamed_327
Caption: Supplemental Material

Genes (17): LGALS1, CD55, DDX51, GAS1, CMTR1, ICAM1, SSBP2, EGFR, ZBTB20, CDK19, HRAS, IRX4, CEACAM8, DNM1, CLCF1, ZDHHC8, FRMD4B
Column: supp_jem.20130736_JEM_20130736_TableS2.xlsx-sig6nolsc_txt-Unnamed_328
Caption: Supplemental Material

Genes (17): EGLN3, ZNRF1, WASHC4, AGFG1, JRKL, DDX54, CDC34, DAPP1, RRP1B, ISG20, FRMD6, LIMS1, NRG1, GATA2, CEBPA, YPEL3, DNM2
Column: supp_jem.20130736_JEM_20130736_TableS2.xlsx-sig6nolsc_txt-Unnamed_329
Caption: Supplemental Material

Genes (15): KIAA1191, LIPA, CDC42SE2, DEFB1, IRF9, SLC15A2, EHBP1L1, RIDA, DBN1, TMEFF1, DNMBP, ADAP1, GBP6, FSCN1, GIMAP6
Column: supp_jem.20130736_JEM_20130736_TableS2.xlsx-sig6nolsc_txt-Unnamed_330
Caption: Supplemental Material

Genes (14): CDC45, DEFB103A, GDF15, OSTC, NAE1, EHD1, ITGA3, HSPA1L, FSIP1, ERMP1, SGK1, DNAJB14, DOCK9, LMNA
Column: supp_jem.20130736_JEM_20130736_TableS2.xlsx-sig6nolsc_txt-Unnamed_331
Caption: Supplemental Material

Genes (14): CDC6, DCBLD2, FSTL1, ITGA6, IL10RB, CETN3, HSPA8, SLC39A6, DEGS2, WWC1, STBD1, RAG1, EHD2, DOK4
Column: supp_jem.20130736_JEM_20130736_TableS2.xlsx-sig6nolsc_txt-Unnamed_332
Caption: Supplemental Material

Genes (14): P2RY14, DCN, HSPB8, DENND2A, KIF3B, MTERF2, FXYD2, GFOD1, CLEC4E, CDCA4, FBXW4, EHMT1, ITGAV, DPF2
Column: supp_jem.20130736_JEM_20130736_TableS2.xlsx-sig6nolsc_txt-Unnamed_333
Caption: Supplemental Material

Genes (15): LRP5, IRF2, BICRAL, DGCR6L, CTSB, FZD6, GHSR, DPYSL4, ITGB1, CDCA7L, TRANK1, DCT, KIF5B, CWC15, EIF2AK2
Column: supp_jem.20130736_JEM_20130736_TableS2.xlsx-sig6nolsc_txt-Unnamed_334
Caption: Supplemental Material

Genes (13): OXR1, EIF2B2, LRRFIP2, KLF5, ARMC1, GKAP1, GAB1, CDK2AP2, GIMAP7, ITGB6, DRD1, HSD17B14, DCTD
Column: supp_jem.20130736_JEM_20130736_TableS2.xlsx-sig6nolsc_txt-Unnamed_335
Caption: Supplemental Material

Genes (13): LSM4, KLF6, TMEM138, ASAP2, ITPKC, GABARAPL1, AGO2, GIT1, TBC1D8, DHRS7, DRG2, CDK4, SMAD7
Column: supp_jem.20130736_JEM_20130736_TableS2.xlsx-sig6nolsc_txt-Unnamed_336
Caption: Supplemental Material

Genes (15): EIF2S1, KDM6B, FTH1, IFIT1, KPNA3, ELOVL6, SLX1B, SMG1, LSS, CLSTN1, CDK5R1, DHX34, DSTN, DDIT4, GABBR1
Column: supp_jem.20130736_JEM_20130736_TableS2.xlsx-sig6nolsc_txt-Unnamed_337
Caption: Supplemental Material

Genes (15): CDK5R2, KRAS, GJA8, DTX3, IFIT2, NASP, EIF4EBP1, GALT, DHX37, CDK5R1, RNASE4, ATG10, MAFF, AIMP2, DDOST
Column: supp_jem.20130736_JEM_20130736_TableS2.xlsx-sig6nolsc_txt-Unnamed_338
Caption: Supplemental Material

Genes (14): JUN, CTDNEP1, MALT1, GAS6, GOLPH3L, KRT19, DDX10, CDKN1B, ACSL1, EIF4EBP2, SATB1, CTSF, LARS1, IFNAR1
Column: supp_jem.20130736_JEM_20130736_TableS2.xlsx-sig6nolsc_txt-Unnamed_339
Caption: Supplemental Material

Genes (14): CDKN1C, EIF5, MDC1, GPR137B, MAN1A1, CADM1, JUNB, GATA3, KRT23, DUSP1, STXBP1, GORASP2, PDXK, DDX18
Column: supp_jem.20130736_JEM_20130736_TableS2.xlsx-sig6nolsc_txt-Unnamed_340
Caption: Supplemental Material

Genes (13): DDX21, GATAD2A, ILF2, WWP1, KARS1, ELAVL1, GP1BB, KRT8, ADGRE3, DUSP10, CDKN2A, MAN1C1, ALDH5A1
Column: supp_jem.20130736_JEM_20130736_TableS2.xlsx-sig6nolsc_txt-Unnamed_341
Caption: Supplemental Material

Genes (16): DBP, KCTD5, FRAT2, GBP2, DUSP3, BCL7A, MAP4K4, CDKN2C, DDX27, ALDH3B1, KRT32, PATJ, ELMO1, TRIM5, GPATCH4, ELF3
Column: supp_jem.20130736_JEM_20130736_TableS2.xlsx-sig6nolsc_txt-Unnamed_342
Caption: Supplemental Material

Genes (14): KDELR3, DUSP4, MAPRE2, IDO1, GPD1, GBP6, PLEKHA2, AGO2, ELF4, DDB2, FTSJ3, DDX3X, LAMC2, EPCAM
Column: supp_jem.20130736_JEM_20130736_TableS2.xlsx-sig6nolsc_txt-Unnamed_343
Caption: Supplemental Material

Genes (15): CDT1, ELL2, TSPAN5, HEXB, MBD2, DUSP6, FUCA2, INSIG2, ZFP1, KIAA0040, LAMP1, DDX5, GPI, GCSAM, PNCK
Column: supp_jem.20130736_JEM_20130736_TableS2.xlsx-sig6nolsc_txt-Unnamed_344
Caption: Supplemental Material

Genes (15): FXN, EMID1, CYFIP2, MORC3, INSM1, TNFSF10, CEBPA, DYRK1A, TMEM40, DDX52, MBNL2, ADGRD2, LAMP2, PNN, GCH1
Column: supp_jem.20130736_JEM_20130736_TableS2.xlsx-sig6nolsc_txt-Unnamed_345
Caption: Supplemental Material

Genes (15): LAPTM4B, EMP1, GPR161, GCNT2, DDX6, INSR, DYRK1B, APLP2, TEX10, TBCCD1, MCM10, APOBR, G6PC3, CEBPZ, SPIDR
Column: supp_jem.20130736_JEM_20130736_TableS2.xlsx-sig6nolsc_txt-Unnamed_346
Caption: Supplemental Material

Genes (14): GATA2, CENPB, SUSD6, SYK, GAL, LASP1, UBA6, GPR162, URB2, DEDD2, ENC1, ECH1, IQGAP3, GGT5
Column: supp_jem.20130736_JEM_20130736_TableS2.xlsx-sig6nolsc_txt-Unnamed_347
Caption: Supplemental Material

Genes (15): CENPC, ENO2, GART, CCDC90B, SLC52A1, GIMAP1, MAP3K3, LCN8, LPAR2, IRAK1BP1, KIAA0408, CASP6, TMPO, DEFB105A, IARS1
Column: supp_jem.20130736_JEM_20130736_TableS2.xlsx-sig6nolsc_txt-Unnamed_348
Caption: Supplemental Material

Genes (15): ENPP1, CPAP, MLST8, DEFB124, ME1, KIAA0513, S1PR5, DLG1, GPR26, GIMAP4, MRTFB, HMG20A, PLEKHO1, ITPR1, LCP1
Column: supp_jem.20130736_JEM_20130736_TableS2.xlsx-sig6nolsc_txt-Unnamed_349
Caption: Supplemental Material

Genes (12): DENND2C, ACAP3, GIMAP6, IVNS1ABP, ENTPD6, RRP12, IRS2, LDB3, KISS1R, DLG4, GDF15, EEF1G
Column: supp_jem.20130736_JEM_20130736_TableS2.xlsx-sig6nolsc_txt-Unnamed_350
Caption: Supplemental Material

Genes (14): LDHA, EPAS1, TK2, GIMAP7, ARAP2, EGLN2, DERL1, GRAP2, NOC3L, ABCG1, KDM5B, DLL3, FNDC3A, GEMIN4
Column: supp_jem.20130736_JEM_20130736_TableS2.xlsx-sig6nolsc_txt-Unnamed_351
Caption: Supplemental Material

Genes (15): WDR82, IFIT3, TMEM50B, PKIA, DLL4, EPB41L4A, PRKCD, AGAP2, GJB3, GEMIN5, JMJD1C, GREM2, DGCR8, LDHC, EGLN3
Column: supp_jem.20130736_JEM_20130736_TableS2.xlsx-sig6nolsc_txt-Unnamed_352
Caption: Supplemental Material

Genes (15): RNASEL, GRIA3, EPHA1, AGAP1, NINJ2, CD79B, DGKA, GKAP1, PIK3C2B, SYNM, GLS2, EGR1, ACTL6A, LDLR, KDM4A
Column: supp_jem.20130736_JEM_20130736_TableS2.xlsx-sig6nolsc_txt-Unnamed_353
Caption: Supplemental Material

Genes (16): CEMIP, CD101, CEP135, MYLK, CYB5B, ZFP90, ZNF528, GRIA4, DNAH1, EHBP1L1, EPHA2, KLHDC9, GLIS2, GLT8D1, DHDDS, LGALS3BP
Column: supp_jem.20130736_JEM_20130736_TableS2.xlsx-sig6nolsc_txt-Unnamed_354
Caption: Supplemental Material

Genes (16): EHD1, ZEB1, GLTP, DNAH9, CEP76, EPHA7, DHRS7, KATNA1, FCGRT, ERBIN, KLF2, ITGB3BP, GRIK4, LGMN, IL1R2, GMDS
Column: supp_jem.20130736_JEM_20130736_TableS2.xlsx-sig6nolsc_txt-Unnamed_355
Caption: Supplemental Material

Genes (17): GRIN1, TCL1B, KAZALD1, LSR, DHX33, ANXA3, SSTR2, SLC14A1, EPHB3, DNAJB8, EIF4EBP2, MGST3, TM6SF1, GNL2, KLF4, CEP78, GLUL
Column: supp_jem.20130736_JEM_20130736_TableS2.xlsx-sig6nolsc_txt-Unnamed_356
Caption: Supplemental Material

Genes (16): MICAL2, DNAJC1, KLF6, DPY19L4, CERK, GRM8, EIF5, PXN, EPHB4, GNAI1, DBR1, PARP14, GNL3, DHX36, KBTBD2, LITAF
Column: supp_jem.20130736_JEM_20130736_TableS2.xlsx-sig6nolsc_txt-Unnamed_357
Caption: Supplemental Material

Genes (15): N4BP2L1, DHX37, ACTN1, KPNA3, GSDMB, GNG5, ELF3, ALOX5, EPHX1, GNL3L, KCNC4, DCK, F2R, RIOX2, DNAJC4
Column: supp_jem.20130736_JEM_20130736_TableS2.xlsx-sig6nolsc_txt-Unnamed_358
Caption: Supplemental Material

Genes (16): GNPDA1, KPNA4, DNAJC8, GNPDA2, CAPN2, SLC25A39, DIAPH1, ELF4, SKAP2, EZH2, EPN1, MTG2, KCTD2, CBR4, TCF4, CENPU
Column: supp_jem.20130736_JEM_20130736_TableS2.xlsx-sig6nolsc_txt-Unnamed_359
Caption: Supplemental Material

Genes (12): EPS8L1, ELK1, RAB29, GNPNAT1, VIM, GOLGA5, CHAF1A, CAND2, GTSE1, KCTD9, MORC4, DNASE1
Column: supp_jem.20130736_JEM_20130736_TableS2.xlsx-sig6nolsc_txt-Unnamed_360
Caption: Supplemental Material

Genes (16): HHATL, GOLM1, KRT86, PTGER2, ELL2, CCDC85B, SMTNL1, POGLUT2, GOSR2, IRF7, IL18R1, MTARC1, CDA, DNM1, LRRC1, EPS8L2
Column: supp_jem.20130736_JEM_20130736_TableS2.xlsx-sig6nolsc_txt-Unnamed_361
Caption: Supplemental Material

Genes (14): KTN1, EMILIN2, THAP1, CHCHD3, GUSB, GPATCH4, KNTC1, ERBB4, EML3, DNMT3L, PCLAF, DKC1, GPD2, MPPE1
Column: supp_jem.20130736_JEM_20130736_TableS2.xlsx-sig6nolsc_txt-Unnamed_362
Caption: Supplemental Material

Genes (14): SERPINB2, EMP1, FAM8A1, ERO1A, GSE1, CHCHD4, LAD1, GPD1L, ADGRD1, MPRIP, CASD1, TSC22D1, GYG2, DOCK6
Column: supp_jem.20130736_JEM_20130736_TableS2.xlsx-sig6nolsc_txt-Unnamed_363
Caption: Supplemental Material

Genes (14): ENC1, H2AX, LCN2, CD81, CHD1L, NBEAL2, ESRRA, PTPN22, LAMC2, DOK1, GPHN, GPR137B, MSRB2, KIAA0586
Column: supp_jem.20130736_JEM_20130736_TableS2.xlsx-sig6nolsc_txt-Unnamed_364
Caption: Supplemental Material

Genes (13): CHD7, IKZF2, DOK4, GPR27, OSBPL9, MSX2, ADGRG1, ENO1, HABP4, LAMP3, CSF2RA, ETF1, BRD9
Column: supp_jem.20130736_JEM_20130736_TableS2.xlsx-sig6nolsc_txt-Unnamed_365
Caption: Supplemental Material

Genes (16): MTCL1, DOK2, ETV4, TSPAN4, HAVCR2, GRPEL1, DLC1, ARHGAP18, GPR65, DOK6, CHDH, ENO2, NHERF1, LBP, SMN1, MTMR11
Column: supp_jem.20130736_JEM_20130736_TableS2.xlsx-sig6nolsc_txt-Unnamed_366
Caption: Supplemental Material

Genes (17): LOXL4, LDLR, CHEK2, GSPT1, DXO, PRKD3, TRAT1, ENPP1, SLC35A3, HAUS5, HAX1, GPRASP1, NID1, KLK8, MTMR2, DLG5, MPZL2
Column: supp_jem.20130736_JEM_20130736_TableS2.xlsx-sig6nolsc_txt-Unnamed_367
Caption: Supplemental Material

Genes (15): GPRC5B, LGALS1, GAPDHS, LPGAT1, EVPL, FOXN3, MTCL2, MUC3B, GTF2H1, RCHY1, DOT1L, ENSA, DLGAP4, CMTM8, HBEGF
Column: supp_jem.20130736_JEM_20130736_TableS2.xlsx-sig6nolsc_txt-Unnamed_368
Caption: Supplemental Material

Genes (17): GTF3A, DLST, SASH1, AKR1C3, PPP2R5C, ATP6V1B2, EXOC7, LGALS3BP, HCRTR2, DPP4, BCL9L, LPIN2, MUTYH, DIS3, CHKA, ENTPD1, GPX7
Column: supp_jem.20130736_JEM_20130736_TableS2.xlsx-sig6nolsc_txt-Unnamed_369
Caption: Supplemental Material

Genes (15): MVP, HDAC11, FAN1, HLF, EXPH5, STX3, LRRFIP1, LHFPL6, GTF3C2, MKRN1, GRAMD1A, DNAJB11, ENTPD6, CHMP4A, DPT
Column: supp_jem.20130736_JEM_20130736_TableS2.xlsx-sig6nolsc_txt-Unnamed_370
Caption: Supplemental Material

Genes (17): ZYX, LSS, MYCL, CYP27A1, EPAS1, G2E3, GTF3C4, CHMP4B, EXT2, SACS, TAMALIN, SPP1, DPYS, HES7, PRPF38B, DNAJB5, LHFPL2
Column: supp_jem.20130736_JEM_20130736_TableS2.xlsx-sig6nolsc_txt-Unnamed_371
Caption: Supplemental Material

Genes (17): ATOSA, NAGK, PDZD2, DNAJB9, LIF, F11R, GRINA, SPAST, DPYSL4, IRAG2, SLC16A3, UBA7, GTPBP4, CHPT1, PTGR1, EPB41L4A, HJV
Column: supp_jem.20130736_JEM_20130736_TableS2.xlsx-sig6nolsc_txt-Unnamed_372
Caption: Supplemental Material

Genes (15): HSD17B10, CD226, DRD2, HGD, CHRDL2, DNAJC10, GSTA4, F2RL1, NAV2, LTBR, SLC27A3, EREG, EPHA1, IRF6, LIG4
Column: supp_jem.20130736_JEM_20130736_TableS2.xlsx-sig6nolsc_txt-Unnamed_373
Caption: Supplemental Material

Genes (17): DTX3, DFFB, DNAJC3, PHC1, EPHA2, NCOA1, CLP1, LY96, OSBPL11, CCL27, GSTK1, F3, CHRNA7, HIC2, LIPA, CIP2A, ZNF107
Column: supp_jem.20130736_JEM_20130736_TableS2.xlsx-sig6nolsc_txt-Unnamed_374
Caption: Supplemental Material

Genes (17): KIAA1586, GNG11, FAAH, LDHB, H2AC17, LYN, LIPT1, EPHA7, ATG7, DNAJC4, NEDD4, HEATR1, SPAG1, DUSP1, GTF2I, HBEGF, CHST1
Column: supp_jem.20130736_JEM_20130736_TableS2.xlsx-sig6nolsc_txt-Unnamed_375
Caption: Supplemental Material

Genes (16): BBX, DNAJC5, H2BC13, SHTN1, NFATC2IP, ELOVL6, FADS1, DUX1, GTF2IRD1, ELANE, M6PR, LMCD1, HILPDA, EFHC2, CHST12, EPHB3
Column: supp_jem.20130736_JEM_20130736_TableS2.xlsx-sig6nolsc_txt-Unnamed_376
Caption: Supplemental Material

Genes (17): H4C8, ARHGAP45, CEP44, DVL3, BCL9L, DNAJC7, LXN, LMO7, NFE2L3, GTPBP2, CHST2, FRAT2, MAL2, GPX7, EPHX1, HK2, FADS2
Column: supp_jem.20130736_JEM_20130736_TableS2.xlsx-sig6nolsc_txt-Unnamed_377
Caption: Supplemental Material

Genes (16): RHOH, NFIC, DYNC1H1, SFXN1, GTPBP8, MAN2B2, FAF1, PFDN6, CAND1, H4C13, CHST7, LIMA1, SPATS2L, MCOLN2, FANCI, DNASE1L1
Column: supp_jem.20130736_JEM_20130736_TableS2.xlsx-sig6nolsc_txt-Unnamed_378
Caption: Supplemental Material

Genes (16): WWC1, GUCY1A1, MAP3K3, MANSC1, ZNF248, EPN1, FAM13A, CHSY1, KRT23, GNAO1, HLF, IL12A, NGB, HK2, DOCK4, DYNLRB1
Column: supp_jem.20130736_JEM_20130736_TableS2.xlsx-sig6nolsc_txt-Unnamed_379
Caption: Supplemental Material

Genes (15): HM13, FAM50A, DYRK1B, PFDN6, EPS8L1, NINJ1, DPM1, AGTR1, KIF11, MAP1LC3A, NGF, GNPDA1, SNRNP40, CHUK, MUC13
Column: supp_jem.20130736_JEM_20130736_TableS2.xlsx-sig6nolsc_txt-Unnamed_380
Caption: Supplemental Material

Genes (12): SLC2A3, MAP2K1, NMI, KIF14, ANKS1B, RYR3, EPS8L2, BRINP2, DPM2, HMBS, HLA-DOB, TRIP6
Column: supp_jem.20130736_JEM_20130736_TableS2.xlsx-sig6nolsc_txt-Unnamed_381
Caption: Supplemental Material

Genes (13): RIPOR1, ERBB2, NMNAT2, KIF22, GPRASP3, MAP2K3, DOHH, LOXL2, HNRNPAB, HCLS1, DPP9, UTP4, KHDC3L
Column: supp_jem.20130736_JEM_20130736_TableS2.xlsx-sig6nolsc_txt-Unnamed_382
Caption: Supplemental Material

Genes (13): NMU, KIF23, SERPINB8, LPIN1, MAPKAPK2, CIT, RASSF5, ATF7IP2, DPPA4, HMGB2, HNRNPF, SACK1E, ERF
Column: supp_jem.20130736_JEM_20130736_TableS2.xlsx-sig6nolsc_txt-Unnamed_383
Caption: Supplemental Material

Genes (15): NOTCH2, EGFL7, HNRNPA0, CITED1, ERP29, MAPRE1, WDHD1, HOXC8, ADGRE2, LPP, TTPA, S1PR4, KIF2C, FANCA, DRAP1
Column: supp_jem.20130736_JEM_20130736_TableS2.xlsx-sig6nolsc_txt-Unnamed_384
Caption: Supplemental Material

Genes (15): ESRRA, KIF5B, GLB1, NOX1, MTHFR, LRP10, EEF1A1, PRMT1, MBD1, FARP1, NPC1, HNRNPD, RCAN1, ENOSF1, CITED2
Column: supp_jem.20130736_JEM_20130736_TableS2.xlsx-sig6nolsc_txt-Unnamed_385
Caption: Supplemental Material

Genes (10): NPEPL1, MCOLN1, MREG, FASN, CIZ1, EEF1A2, KIFC1, ETHE1, LYN, HOXA10
Column: supp_jem.20130736_JEM_20130736_TableS2.xlsx-sig6nolsc_txt-Unnamed_386
Caption: Supplemental Material

Genes (13): HS3ST3A1, DUSP1, MAFF, KLF6, ETV5, ADAMTS3, EEF1D, ME1, HOXA3, NPL, PRKCE, TRPS1, CKAP2
Column: supp_jem.20130736_JEM_20130736_TableS2.xlsx-sig6nolsc_txt-Unnamed_387
Caption: Supplemental Material

Genes (13): MPZL2, CKB, HOXA4, FBN1, SNX10, DUSP10, EFEMP1, NQO1, HS6ST2, CAPN5, MAFG, SLC60A1, KLF9
Column: supp_jem.20130736_JEM_20130736_TableS2.xlsx-sig6nolsc_txt-Unnamed_388
Caption: Supplemental Material

Genes (13): KLHL23, SLC12A7, EXOC7, NR4A3, COPRS, MALL, HOXA9, DUSP14, CLDN23, ZDHHC7, EGFL7, FBN2, WRN
Column: supp_jem.20130736_JEM_20130736_TableS2.xlsx-sig6nolsc_txt-Unnamed_389
Caption: Supplemental Material

Genes (14): SCNM1, F11R, NTAN1, HOXB13, GAB1, EGLN2, GALC, TSPYL4, DIMT1, MAN1A2, KMO, KDM2A, CMAS, DUSP16
Column: supp_jem.20130736_JEM_20130736_TableS2.xlsx-sig6nolsc_txt-Unnamed_390
Caption: Supplemental Material

Genes (13): NUAK2, CHMP2A, EGR1, IFT81, NDC80, F8A1, HSPA1A, DUSP2, CMTM1, PTTG1, MAOA, FBXL12, HOXB8
Column: supp_jem.20130736_JEM_20130736_TableS2.xlsx-sig6nolsc_txt-Unnamed_391
Caption: Supplemental Material

Genes (13): DUSP4, HOXD13, MAP2K3, TAP2, PLAG1, KPNA2, FBXL8, CNKSR2, FAAH, HSPA1B, EHMT1, WIPI1, NUP42
Column: supp_jem.20130736_JEM_20130736_TableS2.xlsx-sig6nolsc_txt-Unnamed_392
Caption: Supplemental Material

Genes (14): KPNB1, FABP6, DOK4, MAP2K4, EHD4, HPR, HSPA6, OGA, EHMT2, OAS1, CNNM2, DUSP5, CNPY3, FDX1
Column: supp_jem.20130736_JEM_20130736_TableS2.xlsx-sig6nolsc_txt-Unnamed_393
Caption: Supplemental Material

Genes (16): CNNM3, KRAS, MGST3, MAP3K14, OAS3, DUSP6, VGLL4, HBEGF, PPCDC, HSPA8, FADS1, FEN1, PLAAT3, EIF1, FANCF, TBC1D12
Column: supp_jem.20130736_JEM_20130736_TableS2.xlsx-sig6nolsc_txt-Unnamed_394
Caption: Supplemental Material

Genes (15): EIF3F, HSPA9, HRK, MAP3K5, MID2, HCFC1R1, MYOF, RCN3, CNOT3, LARP1, FADS2, DUSP7, VDR, HBEGF, ODC1
Column: supp_jem.20130736_JEM_20130736_TableS2.xlsx-sig6nolsc_txt-Unnamed_395
Caption: Supplemental Material

Genes (14): HCLS1, CNOT6, EIF3L, DUSP8, SELENOP, OPN3, FZD6, MAP3K9, ARHGAP4, MIF, CERS6, FADS3, PRMT1, HSPBAP1
Column: supp_jem.20130736_JEM_20130736_TableS2.xlsx-sig6nolsc_txt-Unnamed_396
Caption: Supplemental Material

Genes (16): SRGAP2, GDE1, DYNC1H1, OPTN, EIF5A, HDAC11, FAIM, NR1D2, MAPK6, CFAP263, DOCK7, FGB, FAIM2, PRMT8, CNOT6L, LBR
Column: supp_jem.20130736_JEM_20130736_TableS2.xlsx-sig6nolsc_txt-Unnamed_397
Caption: Supplemental Material

Genes (16): CELA3B, RAB38, NOP16, DENND11, HS6ST1, CXADR, EBNA1BP2, OSBPL1A, FAM13A, CNOT8, MAPKAPK2, FGF13, IRF9, TM6SF1, HES5, MLF2
Column: supp_jem.20130736_JEM_20130736_TableS2.xlsx-sig6nolsc_txt-Unnamed_398
Caption: Supplemental Material

Genes (14): RCL1, ELAVL3, TENT5A, HTR7, OXCT1, MLX, CCDC59, COCH, ATP6V0D1, EBP, GGTA1, FGFR1, LGALS1, HGFAC
Column: supp_jem.20130736_JEM_20130736_TableS2.xlsx-sig6nolsc_txt-Unnamed_399
Caption: Supplemental Material

Genes (14): HSP90AB1, COG8, FGFR3, FIG4, EDEM1, GSDMC, TENT5C, CNTROB, PAK1, ELOVL5, ZNF467, MBNL2, HTRA2, HHEX
Column: supp_jem.20130736_JEM_20130736_TableS2.xlsx-sig6nolsc_txt-Unnamed_400
Caption: Supplemental Material

Genes (15): MCL1, EMILIN1, ST3GAL2, CEACAM6, STMN1, LIPH, LPAR2, HUNK, COIL, BTBD3, HSPD1, FAM50A, PANK2, FHL1, MPP3
Column: supp_jem.20130736_JEM_20130736_TableS2.xlsx-sig6nolsc_txt-Unnamed_401
Caption: Supplemental Material

Genes (15): GAB3, FAM50B, HIP1, ZNF467, ICAM2, COL13A1, ME1, EMILIN2, JAM3, FHL2, C2CD2L, HSPE1, PARD3, LMNA, EDNRA
Column: supp_jem.20130736_JEM_20130736_TableS2.xlsx-sig6nolsc_txt-Unnamed_402
Caption: Supplemental Material

Genes (13): FHOD1, NBEA, FAM53B, ATP6V0B, PARP12, ID2, HIP1R, OAS2, EML2, EEF1A1, COMMD3, LMO4, HSPH1
Column: supp_jem.20130736_JEM_20130736_TableS2.xlsx-sig6nolsc_txt-Unnamed_403
Caption: Supplemental Material

Genes (14): EEF1D, IGFALS, SOD2, FAM216A, LNPEP, HIPK1, CCNE1, COPZ2, FKBP1A, ENTPD2, MRPL49, RIPOR1, PARP4, PHLPP1
Column: supp_jem.20130736_JEM_20130736_TableS2.xlsx-sig6nolsc_txt-Unnamed_404
Caption: Supplemental Material

Genes (13): PARP6, COQ6, MRPL54, EFHD2, IFNAR2, FKBP2, FAS, IGFBP5, HTRA2, PEX11A, HLF, DMTN, GSTA4
Column: supp_jem.20130736_JEM_20130736_TableS2.xlsx-sig6nolsc_txt-Unnamed_405
Caption: Supplemental Material

Genes (13): IGFL2, FASN, EMC8, MRPL9, EFNB1, PRKACB, ABR, EBI3, FKBP8, HYPK, PARVA, HMG20A, EPN1
Column: supp_jem.20130736_JEM_20130736_TableS2.xlsx-sig6nolsc_txt-Unnamed_406
Caption: Supplemental Material

Genes (10): HMGN3, KAT2B, CCP110, MRPS7, FKRP, EPS15L1, SLC14A1, COL4A5, NIPAL4, MS4A4A
Column: supp_jem.20130736_JEM_20130736_TableS2.xlsx-sig6nolsc_txt-Unnamed_407
Caption: Supplemental Material

Genes (12): B4GALT6, IDI2, MAN2B1, FLII, DDAH2, ERBB4, CPM, EGFR, PCDH1, FBP1, HNF4A, MSR1
Column: supp_jem.20130736_JEM_20130736_TableS2.xlsx-sig6nolsc_txt-Unnamed_408
Caption: Supplemental Material

Paper: PMC3892968 (part 5 of 10)
